Source: Rummagene, which extracts columns of genes from supplementary tables. Genes are given as human symbols even where the study used another organism, and not in the table's order.

Genes (6): TRIM24, UHRF1, RAG2, TRIM33, PHF8, SETDB1
Column: molecules-25-00979.nxml--Protein
Caption: multivalent proteins are of therapeutic interest due to their association with numerous human diseases (**Table 1**)  Examples of proteins with multivalent post-translational modification (PTM) recognition including a methyl-lysine (Kme) domainSETDB1UHRF1TRIM24TRIM33PHF8RAG253BP1

Paper: PMC7070942
